Paper: PMC6026875
Gene lists read by software from the paper's tables and supplementary files (Rummagene). Names were converted to human gene symbols, whatever the organism studied; row order is not kept.

Column: MOL2-12-1104-s002.xlsx-List_of_Cancer_Associated_Molec-Tet-MIST1_Cancer_Molecules
Caption: the biological relevance of these sites, as well as motifs discovered de novo (Doc. **S1**)  doc . S2. IPA cancer‐associated molecules  Click here for additional data file
Genes (311): ABCA1 ACAA1 ACADS ACP2 ADAM11 ADAM23 ADAMTS14 ADPRHL1 ADRA1B AKAP19 AKR1B1 ALDH18A1 ALDH1A3 ALDH1L2 ALDH5A1 ALG5 ALPG ANAPC5 ANGPT2 ANGPTL6 ANKDD1A ANKRD24 ANKRD35 ANKRD49 ANO1 APBB1 ARHGAP44 ATF3 ATG4C ATOH8 ATP6V1B1 AZGP1 B4GALNT1 BCHE BCL2L2 BEND6 BOC BTG2 C1RL CABP7 CAMKV CAPN12 CASP4 CBY1 CCDC66 CCN4 CCN5 CD274 CD68 CDCP1 CDK5RAP3 CDKN2AIP CDKN2C CDKN2D CERCAM CFAP251 CFAP91 CHRNA5 CLDN1 CNKSR3 COL22A1 COL27A1 COMMD3 CORO2B CORO6 CPNE4 CRAT CREB3L1 CREG1 CRYM CSTF1 CTSC CYP46A1 DAB2 DALRD3 DCBLD1 DCLK1 DDX27 DIRAS1 DNAH7 DND1 DOCK3 DOLK DPM1 DPYSL5 DSCC1 EFEMP2 EGR1 EIF2AK3 EIF5B ENOPH1 EOLA2 EOMES EPAS1 EPHB1 EPHX1 ERG ETV4 EVI5 F3 FAM120C FANCG FBLN5 FBN3 FBXO24 FBXO32 FCGBP FDPS FGFR4 FGGY FIBCD1 FKBP14 FOXO4 FTSJ3 GAMT GFPT2 GGCX GGT5 GIPC3 GJA1 GLDC GPX3 GRAMD2A GREB1 GRHL3 GSDMB GSTM2 GSTM4 GTF2E1 GYG2 HBEGF HECTD3 HERC5 HEY1 HID1 HMGCS1 HOXB13 HPSE ICA1 ID1 IFI30 IFIT1 IFITM1 IFITM2 IGBP1 IGDCC4 IGF2 IGFBPL1 IL27RA IL4R IMPDH1 IMPDH2 IRF6 IRF7 ITGB8 ITPKB KATNB1 KCND1 KCNJ4 KCNK6 KDELR3 KIAA0513 KIAA1549L KIF17 KIF7 KIRREL2 KLHL13 KSR2 LAGE3 LAMA1 LAMC2 LAMC3 LCA5L LIMA1 LRRC15 MAP1B MAP7D2 MAST3 MERTK MGAT1 MGAT3 MGLL MITF MMP28 MORC4 MORN5 MRPL22 MRPL50 MTRF1 MYB NAGK NEBL NF2 NHERF1 NHSL1 NOS2 NRG1 NTRK1 ODR4 OLFML2B OSGIN1 P2RY2 PACC1 PALD1 PAQR8 PBXIP1 PC PCDHA4 PDE10A PEG10 PHF1 PHF7 PHTF1 PLA2G15 PLD3 PLEKHH2 PLPP5 PLXNB3 PMP22 PPP1R9A PTCHD1 PTPRCAP PTPRU PXMP4 QPRT RAB3D RAB3IL1 RAET1G RGS2 RHBDL3 RIMS4 RNF113A RPH3AL RPS6KA2 SAT2 SBK1 SCNN1G SCUBE3 SEC16B SEC23B SEC63 SEL1L3 SERAC1 SGSM1 SH3GL1 SHH SIPA1L2 SIX4 SLC16A13 SLC39A13 SLC40A1 SLC43A1 SLC4A3 SLC9A7 SMO SORBS1 SPEG SRP54 STC1 STK17B STK39 STS STXBP2 SUSD2 SWT1 SYT17 SYT2 TARS3 TCTN2 TDRD5 TGFB3 TM6SF2 TMEM106C TMEM117 TMEM151B TMEM52 TMTC4 TNS4 TRADD TRIM7 TRIM9 TRPC1 TRPM6 TRPV2 TTLL12 TTLL7 TUB TUT1 TYRO3 UBASH3B UNC45A UPK3B VCF1 VSTM2L VWDE WASF1 WASF3 WNT2B WSCD1 XDH ZFHX2 ZFPM2 ZNF133 ZNF215 ZNF274 ZNF280A ZNF598 ZNG1A ZSCAN2 ZYG11A ZYX

Column: MOL2-12-1104-s002.xlsx-List_of_Cancer_Associated_Molec-Unnamed_6
Caption: the biological relevance of these sites, as well as motifs discovered de novo (Doc. **S1**)  doc . S2. IPA cancer‐associated molecules  Click here for additional data file
Genes (309): ABCA1 ACAA1 ACADS ACP2 ADAM11 ADAM23 ADAMTS14 ADPRHL1 ADRA1B AKAP19 AKR1B1 ALDH18A1 ALDH1A3 ALDH1L2 ALDH5A1 ALG5 ALPG ANAPC5 ANGPT2 ANGPTL6 ANKDD1A ANKRD24 ANKRD35 ANKRD49 ANO1 APBB1 ARHGAP44 ATF3 ATG4C ATOH8 ATP6V1B1 AZGP1 B4GALNT1 BCHE BCL2L2 BEND6 BOC BTG2 C1RL CABP7 CAMKV CAPN12 CASP4 CBY1 CCDC66 CCN4 CCN5 CD274 CD68 CDCP1 CDK5RAP3 CDKN2AIP CDKN2C CDKN2D CERCAM CFAP251 CFAP91 CHRNA5 CLDN1 CNKSR3 COL22A1 COL27A1 COMMD3 CORO2B CORO6 CPNE4 CRAT CREB3L1 CREG1 CRYM CSTF1 CTSC CYP46A1 DAB2 DALRD3 DCBLD1 DCLK1 DDX27 DIRAS1 DNAH7 DND1 DOCK3 DOLK DPM1 DPYSL5 DSCC1 EFEMP2 EGR1 EIF2AK3 EIF5B ENOPH1 EOMES EPAS1 EPHB1 EPHX1 ERG ETV4 EVI5 F3 FAM120C FANCG FBLN5 FBN3 FBXO24 FBXO32 FCGBP FDPS FGFR4 FGGY FIBCD1 FKBP14 FOXO4 FTSJ3 GAMT GFPT2 GGCX GGT5 GIPC3 GJA1 GLDC GPX3 GRAMD2A GREB1 GRHL3 GSDMB GSTM2 GSTM4 GTF2E1 GYG2 HBEGF HECTD3 HERC5 HEY1 HID1 HMGCS1 HOXB13 HPSE ICA1 IFI30 IFIT1 IFITM1 IFITM2 IGBP1 IGDCC4 IGF2 IGFBPL1 IL27RA IL4R IMPDH1 IMPDH2 IRF6 IRF7 ITGB8 ITPKB KATNB1 KCND1 KCNJ4 KCNK6 KDELR3 KIAA0513 KIAA1549L KIF17 KIF7 KIRREL2 KLHL13 KSR2 LAGE3 LAMA1 LAMC2 LAMC3 LCA5L LIMA1 LRRC15 MAP1B MAP7D2 MAST3 MERTK MGAT1 MGAT3 MGLL MITF MMP28 MORC4 MORN5 MRPL22 MRPL50 MTRF1 MYB NAGK NEBL NF2 NHERF1 NHSL1 NOS2 NRG1 NTRK1 ODR4 OLFML2B OSGIN1 P2RY2 PACC1 PALD1 PAQR8 PBXIP1 PC PCDHA4 PDE10A PEG10 PHF1 PHF7 PHTF1 PLA2G15 PLD3 PLEKHH2 PLPP5 PLXNB3 PMP22 PPP1R9A PTCHD1 PTPRCAP PTPRU PXMP4 QPRT RAB3D RAB3IL1 RAET1G RGS2 RHBDL3 RIMS4 RNF113A RPH3AL RPS6KA2 SAT2 SBK1 SCNN1G SCUBE3 SEC16B SEC23B SEC63 SEL1L3 SERAC1 SGSM1 SH3GL1 SHH SIPA1L2 SIX4 SLC16A13 SLC39A13 SLC40A1 SLC43A1 SLC4A3 SLC9A7 SMO SORBS1 SPEG SRP54 STC1 STK17B STK39 STS STXBP2 SUSD2 SWT1 SYT17 SYT2 TARS3 TCTN2 TDRD5 TGFB3 TM6SF2 TMEM106C TMEM117 TMEM151B TMEM52 TMTC4 TNS4 TRADD TRIM7 TRIM9 TRPC1 TRPM6 TRPV2 TTLL12 TTLL7 TUB TUT1 TYRO3 UBASH3B UNC45A UPK3B VCF1 VSTM2L VWDE WASF1 WASF3 WNT2B WSCD1 XDH ZFHX2 ZFPM2 ZNF133 ZNF215 ZNF274 ZNF280A ZNF598 ZNG1A ZSCAN2 ZYG11A ZYX
